Paper: PMC7794467
Source: Rummagene, which extracts columns of genes from supplementary tables. Genes are given as human symbols even where the study used another organism, and not in the table's order.

Column: 42003_2020_Article_1568.nxml--System
Caption: The multiresolution computational method used to model and simulate the membrane-associated full-length CYP **1**  Evolution of the CYP 1A1-FMN domain interface and electron transfer (ET) rates of the complexes along with the steps of the multiresolution simulation procedureDFe-N5 (Å)A4B7C2C3D2D2′dD3
Genes (5): C2, C3, CD80, DIO2, DIO3
